Paper: PMC10273720
Gene lists read by software from the paper's tables and supplementary files (Rummagene). Names were converted to human gene symbols, whatever the organism studied; row order is not kept.

Column: 13075_2023_3088_MOESM5_ESM.docx-0-Gene
Caption: in Supplemental Table 2. Gene expression was normalized to GAPDH, and miRNA expression to miR-24-**3**  Additional file 5: Supplemental Table 3. Filtered list of miR-335-5p and miR-335-3p gene targets used in custom TaqMan Gene Expression Array
Genes (30): IRS1, PIK3R2, MEST, LEP, PPARGC1A, ADIPOQ, WNT10A, NR2F2, PDGFB, THBS1, DKK3, VCAM1, COL2A1, MMP13, IFNG, FLT1, SMAD5, RUNX1T1, MAP3K2, COL10A1, WNT5A, ANGPT1, CCL2, ADAMTS5, SPRED1, IGF1, DKK1, TCF4, SHH, FZD3

Column: 13075_2023_3088_MOESM6_ESM.docx-0-Unnamed_0
Caption: gene targets for miR-335-3p, and 10 overlapping gene targets for both [13] (Supplemental Table **4**)  Additional file 6: Supplemental Table 4. Lists of unique and overlapping miR-335-5p and miR-335-3p gene targets reported by Ali et al. Osteoarthritis and Cartilage (2020)
Genes (185): M6PR, MAX, HOXD8, ZNF800, CALU, MTMR9, PCNX1, ILF3, SPTSSA, HLF, KPNA3, ADGRL2, CRNKL1, MEF2D, PRDM10, RB1, RNF141, KPNA1, JMJD1C, CD164, TTK, MET, FKBP1B, RAB14, SYN2, NFYB, ARHGAP18, PPM1E, CRKL, VAPA, PRR5L, PCDH9, NAA50, ROCK1, SORCS1, NR4A3, EIF5A2, SCN2A, GATA2, AHSG, ASB7, NDFIP1, ZDHHC2, LONRF1, RSRC2, KLHL15, LMX1A, MED21, CDK2, BCL2L2, ENPEP, PSD3, ZRANB1, EEF2K, RBM12, FAM107B, RBFOX2, PRKAA2, PRDM2, TIAM1, ARF4, SLC7A11, SMARCA2, NAP1L1, NOTCH2, ZDHHC8, NAA25, NIPA2, TPST1, ZNF621, KDM2B, KMT5A, ESR1, IL17RD, FAM131B, UBE2H, RPRM, RETREG3, SHANK2, UBE2G1, SP1, WAPL, DCX, AP3S1, CDC7, CRIM1, ADCY3, ARGLU1, PRPF38B, RAD9B, POU5F1, SMG1, NEMP1, ZNF592, MOSPD1, HNRNPR, DCAF10, MYBL1, NRXN1, NXPE3, F13A1, ATP1B1, KRT24, POU2F3, ARPC5L, SEPHS1, ZMPSTE24, CHFR, STARD7, WWP1, IGF2BP2, PPP1R3A, PYGO2, DAAM1, EFNB1, PUM1, SPATA2, NCKAP5, KLHL28, HMGCR, EPB41L4B, SCAPER, GDE1, MTMR4, PLPP3, RSBN1, SREK1IP1, PPP6C, MAT2B, SLC25A44, APTX, KPNA6, THOC7, HNRNPC, JAG1, GOSR1, HIF1AN, GLYR1, FBXO28, BSN, MLX, KDSR, KDM4C, NPAS4, ETNK1, SNIP1, MSMO1, RYBP, RBM7, KAT7, EIF4A2, RASA1, ZKSCAN8, SALL1, ZNF532, DOCK5, ZHX1, CCNT2, SECISBP2L, MAPK10, ZC4H2, ISL1, NETO2, STRN3, CEP350, FMR1, CNOT7, RSPO2, OSBPL3, EVI5, RBMX, DOCK4, NEBL, MON2, MED6, HAND1, RGS7BP, B3GNT5, ZNF654, CASP7, AP3B1, GRIA2, GJA5, TPR, RAP1A

Column: 13075_2023_3088_MOESM6_ESM.docx-0-Unnamed_1
Genes (177): FPGT, SEMA3A, MEGF10, ARFGEF2, MYCN, HTR2C, NOL4, SAMD8, SKIL, MINDY2, CLINT1, ERC2, STC1, YTHDF2, PGAP1, PDLIM5, ETS1, DYRK1A, ZNF655, PDIK1L, TENM1, TMEM106B, ELMO1, LRP2, EDNRA, KPNA4, RUNX1T1, ZFP36L2, OGN, PTPRD, SENP6, LPGAT1, SHOX2, EYA4, CRISPLD1, ZNF430, CDKN1B, AFF2, KCNMA1, PRLR, KITLG, NSD2, SEMA3D, GSPT1, SLC17A6, GATAD2B, SWAP70, SIX4, RP2, MLLT3, RPGRIP1L, CREBZF, XIRP2, PRKG1, ZNF681, CCPG1, RTN3, ELK3, MBNL1, NCKAP1, TBL1XR1, CHD9, SOS1, C1GALT1, PRPF40A, ZFX, PCMTD1, SRPK2, PPP3CA, BRD1, HYCC1, PAX6, NR3C1, GABRB2, STXBP5, CITED2, CPEB4, YAF2, NECAB1, NAALADL2, ZMYM4, EIF4E3, LARP4B, AEBP2, FLRT3, PCGF5, ZNF449, HLCS, JCAD, CDC73, FRS2, PUM2, NPAS3, SLC9A2, LMO4, MED1, KCNQ5, ANKRD12, MMP16, EPHA4, PAX8, USP15, ACSL6, ATP5MC3, EPHA7, FOS, TEAD1, RORA, CCDC88A, GPR180, VAPB, INSIG1, CUL5, HYCC2, PMEPA1, NRIP1, RPS6KA3, KLHL9, DCUN1D1, JMY, FNDC3A, RYR2, CALM1, NFIA, NEUROG1, SOX11, GXYLT1, NAPEPLD, IGF1R, RC3H1, BRCC3, ZIC3, ACBD5, GRIK2, RAD23B, ID4, AGFG1, CYRIA, CRIPT, SLC25A24, ZNF23, PHACTR2, ARID4B, SPARC, SATB2, PDS5B, GPR85, SLC25A13, EML4, NR2F2, CUL3, FAT3, OTUD4, AFF4, LRRK2, ERP44, SYT14, HMGA2, CD47, PARVA, CCDC170, SLC26A7, NFIB, CNOT2, ZNF197, ANK1, MRTFB, MAGI1, PRRX1, EPHA3, BRWD1, PGM2L1, SATB1, PLCB4, CPNE3, ATP2A2, SMAD5

Column: 13075_2023_3088_MOESM6_ESM.docx-0-Unnamed_2
Genes (10): ZBTB10, ETF1, GALNT1, CTDSPL2, HNRNPA3, MAP3K2, UBE4A, STIM2, TCF4, SH3KBP1
